Source: Rummagene, which extracts columns of genes from supplementary tables. Genes are given as human symbols even where the study used another organism, and not in the table's order.

Genes (33): ASXL1, BCOR, BCORL1, BRAF, CBL, CEBPA, CSF3R, DDX41, DNMT3A, ETV6, FLT3, GATA2, IDH1, IDH2, JAK2, KIT, KRAS, MYC, NF1, NPM1, NRAS, PHF6, PPM1D, PTPN11, RUNX1, SETBP1, SF3B1, SMC1A, SRSF2, STAG2, TET2, TP53, U2AF1
Column: 41408_2025_1345_MOESM2_ESM.xlsx-Table_S3-Unnamed_10; 41408_2025_1345_MOESM2_ESM.xlsx-Table_S3-Unnamed_11

Genes (1): KIR2DL4
Column: 41408_2025_1345_MOESM2_ESM.xlsx-Table_S5-Unnamed_58; 41408_2025_1345_MOESM2_ESM.xlsx-Table_S5-Unnamed_59

Paper: PMC12350805
